Source: Rummagene, which extracts columns of genes from supplementary tables. Genes are given as human symbols even where the study used another organism, and not in the table's order.

Genes (721): H2AX, PIK3R3, TMEM59L, HERPUD1, PPP1R15A, ZFHX4, NONO, NRG1, SLIT3, SNAP25, SLC4A5, SUGT1, PPP1R14C, RBPJ, CCNH, VEZF1, TENM2, EIF1B, GPR137B, SEMA3C, DUSP1, PPP3CA, TRHDE, TLX3, ACOT13, PTGES3, ROBO1, MYLIP, ARHGAP26, PPIL4, TCF4, SHANK2, EIF4G2, WSB1, PPIA, ATP1B3, EIF5, SMIM14, LMO4, NRXN3, HINT1, NPY1R, PBX1, PKM, RSRC2, RAPGEF4, LPIN2, ID1, ERRFI1, HOXD9, ACOT12, SOX11, H1-10, STARD5, CHD2, JUN, TBC1D5, CLDND1, TANC2, PPM1L, CHRNA7, ADAMTSL3, RBMS3, ALKAL2, DSEL, KDELR1, PDE7A, CARMIL1, TMTC1, PRKAR2A, TOX3, OAZ1, NHLH2, GRIK2, TSTD2, PLCL1, FAU, PTPRO, LPP, ASIC2, POC1B, NLGN1, EEF1B2, ANK3, PATJ, PBX3, DDAH2, EEF1A1, BNIP3L, TIAM1, EPHA5, PIH1D1, LMO1, RTN4, DNAJB14, MTERF1, INTS4, SLC16A1, ADGRL3, SEC24B, NFE2L3, CKB, TRPM3, POLG2, PPM1E, DRGX, ESYT2, HMGCS1, TSPAN18, GPM6B, BRD2, LYPD6B, MXRA7, ACTB, YBX1, MDGA2, MGAT4C, LEPR, SH3GL2, DCC, PLCG2, RND3, ERBB4, VSTM2L, HNRNPH3, TRIM26, UBC, RAD51B, MAB21L2, AHI1, UGGT2, HSPA1B, PARP2, AP1S2, ZNF143, PARD3, EPHA6, MINAR2, BRAF, SLC1A2, CEMIP2, MTUS1, CHL1, MCL1, STAG1, GFRA1, ALKBH5, CSMD1, COTL1, KCNJ6, COX7A2, ST6GALNAC5, HSP90AB1, DOCK3, TUBB4B, ZDBF2, GLCE, PKP4, MT-CO1, PHYHIPL, NDUFA11, OLFM1, LMO3, ITM2C, CCNG2, CNTLN, KLHL29, PPP2R1A, FSIP2, ID4, HNRNPC, MTF2, LRRC75A, IGFBP2, FDFT1, MCC, SMC2, USP45, HSP90AA1, CNN3, TNKS, CADM2, ST18, UCHL1, KCNT2, ADAMTS19, DLK1, CLIC4, CXXC5, LRFN5, FJX1, B3GAT2, TAF1D, H2AZ1, PCSK1, MEIS2, SEC31A, SMAP1, TMBIM6, PDCL, RPL8, P2RX3, RHOB, LUC7L, EFNA5, HOXD11, EIF3K, TENM1, DLGAP1, INA, NOSTRIN, GRIA3, USP22, ENC1, BACH2, GABRB3, KDM5B, NDUFA7, KATNBL1, CDH11, GRIN2B, TSHZ3, CREBRF, GNG4, IER3, RELN, IDI1, RALGAPA1, RIMS2, KCNMB4, SRSF2, SYT11, ELMOD1, CITED2, IGSF21, NR4A3, PTPRK, SDK2, RPS27L, GABRG3, MAP1LC3B, RPL3, UAP1, NYAP2, RNF19B, RORA, TAOK3, CACNA1C, RPL10, PRDX1, HOXB8, SLC10A1, EBF3, ATP2A2, CPSF3, NFIB, GNAO1, SMCHD1, PHF3, DDIT4, POLR1F, NAV3, CD63, HSPA5, THSD7A, TXNIP, NCAM1, MACF1, INSYN2A, GNB5, ASXL1, DNAJB1, CSNK1E, LRRC23, TMEM178B, CNTNAP4, PDE10A, MAML2, GADD45B, TEX14, NR4A1, STXBP1, ING1, NRG3, SLC9A7, FBXL7, IER5L, DPYD, DACH1, KIRREL3, FRMD4B, NCAM2, CACNA1A, FRA10AC1, PSD3, PAFAH1B3, GRIK4, INTS6L, LSAMP, ANKRD26, ABHD5, RPL19, HS6ST3, ELAVL2, MT-ND2, ADARB2, PACS1, ADGRL2, MAFB, SKOR2, RAPGEF6, XYLT1, STMN4, UBE2E2, RASA1, IGFBPL1, FAT4, NMNAT2, PCDH9, CDKN1C, CACNA2D1, CFAP161, USP47, ATP5F1B, ROBO2, CASZ1, TUBB2B, PDGFC, UBE2QL1, SPATS2L, HOXD10, KCND2, PWWP3A, DNHD1, EPHA7, DUT, TNIK, PRKG1, RPS12, TMSB4X, PRKAR2B, NOL4, TCEAL7, SMC5, TRIM72, NR2F2, HIVEP2, HNRNPR, MORF4L2, PID1, ODC1, KLF10, ZC3H12B, MEX3B, CNTNAP5, CSMD3, MED6, DARS2, CREB5, C11orf87, AMD1, RIMS1, WDR76, ATXN2L, SYNDIG1, PCNX4, TPT1, CAMK2D, KALRN, SMARCA5, HMGN3, NRSN1, CAMK2N1, NARF, LBH, RALYL, RUNDC3B, CBFA2T2, SCLT1, SOX5, INTS6, SLC35F1, AK5, CDH4, PPP1R9A, KDM2A, SLC4A7, MARCKSL1, CD24, IMMP2L, IER2, MAML3, ATP2B1, SESN3, ARF4, CLU, GFPT2, KIF5A, GRIP1, SYN3, CASP3, DSCAM, NALCN, SKIL, RGS4, LIN7A, GPC2, ANKRD36, TLE4, TERF2IP, RSRP1, SH3GL3, SAT1, NNAT, HYCC1, NR2F1, SV2C, OPRM1, SLC35F3, STAT3, FEZ2, REDIC1, COL25A1, CRABP1, DYNLT2B, OSBPL8, NSG2, REV3L, PCDH11Y, PCBP1, FIGN, GRM8, FAT3, PRKD1, BICDL1, AEBP2, PIK3R1, FOSB, PRR16, SLC44A5, CELF5, COL14A1, EFNB2, NR4A2, TSHZ2, IER5, DPF3, PDE4D, GLO1, SPOCK3, PPP1R1A, EYS, PARD3B, MOSMO, CNTN3, PSAP, TSPAN5, GRIK1, CDO1, CSRP2, SLC12A2, CRIM1, PAIP2, ITGBL1, HECW1, KLHL1, KCNMB2, RIPOR2, LINGO2, ATXN1, DPYSL5, PLCB4, GLS, TAGLN3, CDH8, SNCA, KCNIP4, CELF2, PCDH15, EIF3L, FOXP2, VCAN, PRH1, KCNB2, FUS, ZNF423, ZNF571, CNKSR2, NAV1, LRP1B, CHSY3, IDH1, RBFOX1, CNTN4, BSDC1, PER3, SIAH3, GPRIN3, TEAD1, SGIP1, TUBA1A, KLHL13, SLC38A2, POLR2A, DAB1, SLC60A2, KIF26B, CLASP2, PPP1R10, LARGE1, DNAJA1, IQCJ-SCHIP1, IGF2BP3, IER3IP1, VAT1L, AKAP12, GPC6, LSMEM1, FGF14, HOXD8, SOS1, CDKN2AIP, PCDH7, ABTB2, DDX5, SEPTIN2, MAGEF1, MID1, ABHD17B, SQSTM1, CCDC150, PITPNA, TRIM33, IFRD1, TUBB3, PTPRG, PLCB1, CCDC138, MT-CYB, TMEM178A, RPS10, HSPH1, LRRC7, CSDE1, ZNF331, PSMD8, PTPRZ1, GRM7, MLLT11, GADD45A, ARL6IP1, RPSA, FBXO7, RGS7, HEY1, HSD17B4, FREM2, TMEM116, TAF4B, LRRC4C, GLUL, DNER, PAM, HOXB7, SNX10, MTCH1, MCUB, TFRC, DSTN, UBE3A, BNC2, NASP, MSMO1, RGS6, ANP32E, NECTIN3, CBLN1, H1-0, ARRDC3, MRPS5, BCL11A, SRSF3, EIF4A1, DLG2, CALM1, YTHDF2, SLITRK5, SEMA3E, SEMA5B, GAREM1, PRMT1, CHORDC1, TCAF1, ADCYAP1, ACAT2, DPP10, CIT, UNC80, MT-ND1, PTPRD, KCTD8, CTNNA2, CXXC4, RNF152, TSPYL4, PHC2, JARID2, SRSF7, ASTN2, SLC8A1, BRINP1, DNASE1, CALM2, RPL7A, STIP1, PRICKLE2, RPL11, GALNTL6, BMPR2, KCNH7, PHLPP1, BBC3, ANO4, RPS27A, PTPRT, NUFIP2, GADD45G, ADGRV1, EIF1, PGAP1, ZNF804A, CA10, EGR1, SLC2A13, SOBP, ADAM12, HEXIM1, RARB, RPL30, EZH2, NAV2, VWC2, PPDPF, NUDT21, ARGLU1, TLE1, EDIL3, NELL1, GRID2, CNTN5, EPHA3, CACNA1E, NEBL, SIK2, ACVR2B, ST8SIA1, MAP1B, SPOCK1, DDIT3, B3GALNT2, PIEZO2, RPS3A, SEMA6D, PEBP1, CNTNAP3B, PLXDC2, MED10, NEK1, CCNL1, RLF, ABCC5, SIK3, DDX3X, ALCAM, PCDH11X, MARK3, DIPK2A, LCORL, PTPRE, MAFA, CHD7, CMIP, TRPC4, LUZP2, CAMK1D, ID2, CHD4, SHISA6, IL1RAPL1, SECISBP2, CFL1, SLC35F4, PTPRN2, ZNF536, SGK1, USPL1, EN1, NEGR1, TMEFF1, GRIA2, TPST1, TUBA1B, ZDHHC14, TENM3, NUP210L, ERO1B, CDH9, TUBB, DOCK4, EIF2AK3, SEMA5A, GTF2B, ARF1, GSTP1, ZNF10, RAN, NELL2, MTFR1, SYT5, SNRNP70, PCSK2
Column: 41380_2026_3667_MOESM8_ESM.xlsx-Fig5I_DIV65_DEGs_cl1-DIV65_DEGs_in_SOX_KCNJ6_SNpc-like_DA_cluster_between_Standard-OS_and_WntTriP-Bio_conditions_Negative_log2FC_upregulated_in_WntTriP-Bio

Genes (33): FOSB, ATF4, EGR1, CEBPD, ZNF148, RFX1, XBP1, ZNF528, FOS, JUNB, ZNF174, POU2F2, IRF4, ARX, FOXA1, YY1, JUND, ZNF136, CEBPB, MYBL2, ETV2, ZNF214, SOX2, PBX3, ILF2, ZNF200, BHLHE40, EBF1, YBX1, E2F1, DDIT3, MXD3, CREB3
Column: 41380_2026_3667_MOESM8_ESM.xlsx-Sup_Fig_6F_pySCENIC_regulons-pySCENIC_regulon_analysis_between_Standard-OS_and_WNtTriP-Bio_conditions_at_DIV65_Negative_log2FC_upregulated_in_WntTriP-Bio

Paper: PMC13569470
